Paper: PMC5354914
Gene lists read by software from the paper's tables and supplementary files (Rummagene). Names were converted to human gene symbols, whatever the organism studied; row order is not kept.

Column: oncotarget-08-5361-s002.docx-0-Gene_symbol
Caption: EBNA**2**
Genes (21): NXF1, UTP14A, DNAJA1, HSPA1B, INHBE, HSPBP1, CCL3L3, POLR2L, HSPA6, HSPA1A, ELOB, CCL5, EIF4G2, CCL4L2, HSPA8, RUNX2, CCL22, PPP1R15A, EIF5, CD14, MET

Column: oncotarget-08-5361-s002.docx-0-Gene_symbol_1
Caption: EBNA**2**
Genes (21): EIF4A1, NOL6, NOP56, SGK1, CYCS, NFKBIB, CCL3, EWSR1, SBDS, NKX3-1, EIF2S1, CDC25A, NFKBIZ, CARD9, UTP14C, UTP4, GAR1, DUSP5, NUP98, EIF4G2, RPP40
